Paper: PMC6764590 (part 3 of 3)
Source: Rummagene, which extracts columns of genes from supplementary tables. Genes are given as human symbols even where the study used another organism, and not in the table's order.

Column: NIHMS1536930-supplement-3.xlsx-Table_S7-Unnamed_1
Caption: leukocyte gene expression profiles obtained from 226 male toddlers (119 ASD and 107 TD, **Table S1**)
Genes (962): CUL1, PYHIN1, TAF4, SLC33A2, KLC1, TSHZ3, CDH8, AKAP9, ATP10A, TBR1, SYN3, GATM, TRIO, DYNLT2, OR2M4, AFF2, GRIN2A, SLC1A1, ALG6, SUCLG2, ERBB4, PVALB, SMARCE1, JARID2, GSDMC, MBOAT7, GALNT18, DLX6, RAB39B, PHF2, PLXNB1, SHANK1, USP15, MBD1, NSMCE3, TRIM37, LRRC1, KCNT1, WDFY3, PRKN, NSD2, GSK3B, PDCD1, RIT2, ASTN2, MBD5, P2RX4, AGTR2, ASMT, AGMO, CADM1, DNAAF9, KDM3A, KAT2B, SPP2, MORC3, MAOA, NRXN1, SLC25A24, DMPK, GPC4, SLC9A9, WDR33, FBXW11, NEO1, ADK, TUBGCP4, CNTNAP5, ESRRB, KLHDC10, NFKBIL1, RAPGEF4, TCF4, FOLH1, NF1, XPO1, DPP10, SRSF11, PDE11A, CNTN6, SHANK2, GPX1, VIL1, SLC22A9, NBEA, ST3GAL6, DDX11, GTF2I, CDKL5, TTN, ITGA4, MGRN1, ROBO1, KCNMA1, RUNDC3B, MTX2, VAV3, GAP43, PHF7, CDC23, SIN3A, ATP1B1, DNMT3A, PTCHD1, HNRNPD, BNIP1, PARD3B, PHIP, CUL7, ANO5, ADAMTS9, MEF2C, RP1L1, DENR, MRTFB, DNAH5, FGFBP3, NRCAM, MACROD2, UMODL1, KCNQ2, MTF1, SETBP1, PRKD1, TANC2, SHANK3, NXPH1, CIMAP1D, HECW2, KHDRBS3, SBF1, MED13L, ZWILCH, SCN1A, DNER, IL3, COL5A3, POTEH, IL1RAPL1, GNB1L, DMD, RGS7, ELAVL3, CIB2, GLRA2, DAPK1, FMR1, GIMAP8, MYH4, DBX2, CUBN, TSC2, TRPM3, HS3ST5, MAPK3, TAF1L, LDB1, UBA6, TERB2, GALNT14, ZMYND11, C4B, WNT2, CEP41, IFI30, ZC3H14, NLGN3, HOXD1, TNRC6B, TCF20, UBE3B, CHD7, HECTD1, TYW5, GPR139, POGZ, ZFHX3, CIBAR2, CD163L1, WNT9A, NCOR1, MAD1L1, NOL6, NME9, APC, BRCA1, DDX53, NRG1, ZNF614, AFF4, CBX4, ZC3H4, GPHN, AGAP1, MUC12, ALOX5AP, ABAT, RAPGEF3, LIG3, NLGN4X, ESR1, ATRX, IGSF3, HLA-A, CDH22, TRIP12, CCDC91, CTTNBP2, CSMD2, SPINK5, TSPAN17, IL1R2, CACNA1G, TBX1, LRBA, ZBED11, AMPD1, PCDH9, ETFB, JADE2, ELAVL2, NEDD9, PRICKLE2, NUDT6, NUAK1, FAM91A1, GPC6, HOXB1, HSD11B1, PSD3, SLCO1B3, SRRM2, LRP2, PTK7, DLL1, CSDE1, NAALADL2, ASAH2, CLN8, PECR, GRIK2, CUX1, PTGS2, CHD8, PCSK2, PINX1, SMURF1, HIVEP3, UBL7, ERMN, FREM3, CCT4, CCIN, UTP6, MSH4, DPP6, INTS1, TSPAN4, ADRB2, SH3KBP1, MAL, MCM4, EP400, SOX5, DLGAP2, PRSS38, PCDHA13, PLEKHO1, TOP1, SNRPN, ARHGAP33, TDO2, JUP, ST7, CD44, RALGAPB, SATB2, RCBTB1, PTBP2, FOXP1, KMT2C, PCCA, PLXNA4, PTPN13, NR2F1, ASB4, GRPR, HAPLN3, GOLGA5, DEAF1, GADD45B, HDAC4, NSD1, KIRREL3, COL6A6, BIRC6, NFIA, PLCD4, SCN2A, GUCY1A2, SLC1A2, UBR7, UBE2H, GIGYF1, EPHB2, CTNND2, MET, PRKDC, SCN4A, GRIK5, ILF2, CCDC88C, VCP, ANKFN1, SGSH, NEXMIF, DVL3, VLDLR, DBF4B, NRXN2, ATP10D, ACACB, BCL2, SYNE1, SND1, CDC42BPB, VASH1, ATP8A1, KLC2, DOCK8, UBE3A, MTUS1, DPP4, UBE3C, COP1, CAMTA1, PER2, MECP2, IFNG, ROBO2, AGBL4, MUC5B, REPIN1, KRR1, ABCA10, TBL1XR1, HTR3C, FBH1, RHOXF1, GRM8, IFT88, HYDIN, MIB1, EPHA6, PFKFB2, SETDB1, NOS2, PLN, CFAP410, CADPS2, KDM6B, BRAF, SNX14, INTS6, OR10Z1, BLTP2, RERE, LMTK3, P4HA2, RNF38, HLA-B, CYP11B1, FABP3, SLC30A5, PTEN, FOXG1, INPP1, DSCAM, SLC25A6, GGNBP2, WDR93, FBXO40, LTN1, GLIS1, YWHAE, GPR85, LZTS2, ATRNL1, ADCY9, TOMM20, EP300, YY1, SLC25A14, APH1A, CACNA1E, MDGA2, NINL, C11orf24, DIXDC1, BICDL1, OSER1, RAI1, RUNDC1, WNT7B, CNTN5, OXT, EN2, PPP1R1B, KCNQ3, NDST4, PAX5, BTN1A1, CACNB2, NFIB, DESI2, C12orf57, TCF7L2, TNFRSF8, MBD4, GOPC, RELN, ZBED6, PTPN11, SRCAP, SETDB2, CAPRIN1, CACNA1F, LRRC4, CACNA1C, MAGED1, NUP133, BRWD1, SPATA13, CCPG1, MDN1, PAX6, ZNF853, SPTBN1, ZNF462, HOXA1, MSN, DISC1, LRFN5, MPHOSPH8, BTBD9, ADNP, ARID1B, ASB17, LAMA1, MOCOS, PLVAP, HTR3A, AUTS2, CMPK2, NTNG1, DYDC1, ZNF490, FGD1, ECE1, SLC25A39, MTHFS, NMT1, CNR2, NOTCH1, NLGN1, TNIP2, UBR5, SLC38A10, RIMBP2, EFCAB5, AHI1, ANO9, OPRM1, TUSC1, MEMO1, MYO16, TOR1AIP2, PRICKLE1, SHOX, ICA1, CDC73, DPYD, CSNK1D, ENTR1, EIF4EBP2, PSMD12, SLC6A3, BCL11A, AMBP, NUDT4, TMLHE, DYDC2, MAPK1, HGF, NTRK1, GRIP1, USP45, TBC1D23, PDE4B, CDAN1, AMT, HCN1, SEMA6A, SPAG9, USP29, PPP2R1B, FRK, USP7, ADSL, UPF3B, PRPF40A, MYO1E, ATP1A3, IRF2BPL, CNGB3, ADSS2, CA6, SRRM4, TGM1, STXBP1, CUL3, DLX2, IL27, SKIDA1, STMN4, LRRTM2, CECR2, LRRFIP1, TM4SF19, CREBBP, MAPK8IP2, FEZF2, KHDRBS2, SLC16A3, RNF135, L1CAM, RBMS3, DNM1L, PCDH19, TCF3, GRIK4, IL1RAPL2, PRKCB, NRG4, SDC2, HNRNPH2, GRIN2B, DYRK1A, TSC1, FRMPD4, GIGYF2, SRPK2, DNAJC19, UBN2, KMT2E, GABRA1, TECTA, PAH, ARHGAP15, GRIA2, SGSM3, WAC, SIK3, PTPRR, SLC27A4, SKI, FLT1, PRPF39, PCOLCE, GSTM1, CHRNA7, LZTR1, ACE, SEMA5A, SUFU, NCKAP1, NOP53, PSMD10, KDM6A, STAM, BAZ2B, PCDH15, NDUFA5, ARHGAP5, AMOTL1, CHD2, CTNNB1, POLRMT, TLK2, DGKD, AXL, CTCF, CC2D1A, CASP8AP2, CHKB, ARHGAP30, KDM5C, SCNN1D, TMEM39B, MED13, HRAS, PHF3, FABP5, MTR, KMT5B, SLC9A6, MYH2, SORBS1, YTHDC1, SLC33A1, CCDC87, CHD1, CAMK4, ESR2, APBA2, ATP2B2, FOXP2, XIRP1, ADA, KDM1B, ZSWIM5, KAT6A, HOMER1, DMXL2, IL6, UCN3, COL25A1, KDM5B, MAP2, CACNA1I, RANBP2, SVIL, ANKRD11, OTX1, MSL2, BMX, NRXN3, EIF2AK2, NAA15, RB1CC1, AR, PPP2R5D, MBD3, CNTNAP4, SCARA3, DSG3, ASS1, DOCK1, NCKAP5L, SMARCA2, TSN, UNC79, HERC2, GRID2, SETD5, PDZD4, TRPM1, ITGB3, MNT, LMX1B, TRPC6, DAB1, ERBIN, BST2, GAD1, FHIT, SMAP2, OVOL1, STYK1, ATXN7, IL17RA, EXT1, JMJD1C, AHDC1, CTNNA3, SLC12A5, PON1, SNTG2, KCTD13, HMGN1, FABP7, CDH9, P2RX5, EIF4E, BTRC, EPHB6, RBFOX1, RIPOR3, BIRC3, PIK3R2, DLX1, KMT2A, SETD2, RPS6KA3, NEFL, DPP3, OCRL, NCKAP5, SYN1, CX3CR1, TERT, AVPR1A, STAT1, CPD, DIP2C, MAGEL2, AVP, NR3C2, ZNF713, EMSY, PAFAH1B1, CYP27C1, ARNT2, OR1C1, MARK1, LRP6, ASXL3, TSPAN7, MTOR, VSIG4, SCAMP2, GPR37, RIMS3, SLC30A3, SEZ6L2, PFKL, MED12, TBC1D5, REXO1, CNR1, PIK3CG, ELP4, ZBTB20, GRM4, OR51A2, GNA14, TBL1X, LEP, IMMP2L, STAG1, UPF2, OPHN1, ARX, ARMC2, RAB2A, SH2B1, EHMT1, LAMB1, RPS6KA2, WWOX, PCDHGA11, ARID5B, LYPD4, ADORA2A, FARP1, GOLM2, EML1, ARHGAP32, REEP3, IFNGR1, KIAA0232, SMARCC2, SIRPB2, DVL1, ZNF559, ACHE, GABRA5, NTRK3, GRAMD2A, PCCB, MFRP, GAS2, KIAA1586, TSPOAP1, SCUBE2, BRCA2, RNF213, ATP1A1, FAM168B, DCTN5, DUSP15, PBX1, FPGS, BRSK2, RPAP1, MOV10, STK39, DAPP1, NPAS2, KIF21A, LRFN2, MTHFR, GABRA4, CNTNAP2, EIF3G, CRHR2, APBB1, NLGN4Y, GRIN1, SCP2, SPAST, CNTN4, GALNT13, HTR2A, PACS1, BCKDK, CHST5, DNAH17, EPC2, IFI44L, RORA, RAD21L1, DGKK, RIMS1, EFR3A, CACNA1H, DIAPH3, XKR6, KDM4B, PREX1, CXCR3, DHCR7, STXBP5, RANBP17, NFIX, DST, PHRF1, OSBPL8, ZNF598, BAIAP2, NAV2, DOT1L, ZFAND5, UBR3, CACNA2D3, QRICH1, SLC6A1, PRODH, WNK3, HTR7, CAPN12, ZNF292, BTAF1, SLC25A12, PRKAR1B, CYLC2, DIP2A, GRM7, KCNJ10, LEO1, GABRB1, HDAC3, RO60, TPH2, RPL10, UBAP2L, ITGB7, SIX2, PHF21A, FBXO11, SLC16A7, MCPH1, POU3F2, CDH10, HEPACAM, BRINP1, PPP1R3F, DIPK2A, ARHGAP24, ANXA1, SLC6A8, PCDH10, MTMR12, SYT17, SLC7A3, SLC22A15, DSCAML1, MSR1, SCFD2, CAPN8, TNRC18, ETV2, PER1, IL17A, PLAAT3, MYT1L, DRD3, NOS1AP, ALDH5A1, KCNS3, INSC, JAKMIP1, CSTF2T, MEGF6, NIPBL, CLTCL1, VCPIP1, NPBWR1, MYO1A, OLFM3, SPARCL1, CGNL1, UNC80, GABRB3, ARHGAP44, ATG7, OXTR, DDX3X, FAM169A, ADCY5, PLA1A, ERG, CLSTN3, CACNA1D, C10orf90, NUDT17, TGM3, THSD7A, NXPE4, ITGA5, ANK2, ASH1L, DCUN1D1, PGLYRP2, ZNF8, LARP4B, TERF2, GABRQ, HECTD4, MYO9B, KATNAL2, SLC6A4, ZFYVE26, ACOX2, GLO1, FCRL6, CCDC171, TAF1, CIC, STRIP1, MLANA, MUC21, FBXO33, SLC4A10, NACC1, PLCD1, RIPPLY1, LAMC3, VPS13B, IQSEC2, PNPLA7, EGR2, HTR1B, FBN1, OR52M1, STARD9, MEAK7, NRP2, SH3D19, F13A1, PLCB1, SYNGAP1

Column: NIHMS1536930-supplement-3.xlsx-Table_S10-Hub_analysis_results_of_DE-ASD_networks
Caption: leukocyte gene expression profiles obtained from 226 male toddlers (119 ASD and 107 TD, **Table S1**)
Genes (44): MGRN1, PLCB2, G6PD, GNAI2, BCAP31, PSMC4, RHOT2, SYMPK, RB1, PFKL, EIF3D, NELFB, RAB5B, EPN1, DCTN1, RFX1, NCOR2, RAC1, VAMP2, MBD3, TCIRG1, STRN4, PSMA3, ACTN4, AP2M1, RPS6KA1, AKT1, ILF3, IRF3, LAPTM5, WAS, RAB7A, GSK3B, PIK3CD, MGAT1, RAF1, RHOG, UBA52, ARHGDIA, RARA, GDI1, PINK1, ITGA4, RXRA

Column: NIHMS1536930-supplement-3.xlsx-Table_S11-Hub_analysis_results_of_XP-ASD_networks
Caption: leukocyte gene expression profiles obtained from 226 male toddlers (119 ASD and 107 TD, **Table S1**)
Genes (99): SUMO1, RFX1, MAPK3, GSK3B, ITGA4, SYMPK, UBC, AP2M1, STRN4, MBD3, BCAP31, EP300, STAT1, SQSTM1, RAB5B, GNAI2, AKT1, MAPKAPK2, PSMA3, WAS, SMARCC2, NRAS, CIC, CTDSP1, EIF3D, PLSCR1, TBL1X, MLF2, VAMP2, MGAT1, TKT, KMT2B, MAP1S, ACTN4, CTDNEP1, STRN3, MAST3, CLPTM1, PIK3CD, GDI1, PINK1, RPL4, MAPK1, RGL2, RARA, MGRN1, FCHO1, PITPNM1, TALDO1, STAT4, CASC3, CUX1, RAF1, ATP5F1C, RAC1, SNRNP70, RHOT2, DCTN1, MORF4L2, SF3A2, CDK19, SMARCD2, RB1, LAPTM5, GABARAPL1, SHC1, TCF3, PIK3R1, EPN1, FCGRT, NCOR2, XAB2, ARHGDIA, TCIRG1, UBL4A, PSMC4, PFKL, CTNNB1, RPS6KA1, HSPE1, MTF1, YY1, CSNK1G2, EXOC3, PLCB2, SLC25A11, PIP5K1C, PTEN, IRF3, EIF3G, G6PD, MAP2K4, PHB1, NELFB, RHOG, ILF3, RAB7A, RXRA, UBA52
